Paper: PMC8527883 (part 1 of 3)
Source: Rummagene, which extracts columns of genes from supplementary tables. Genes are given as human symbols even where the study used another organism, and not in the table's order.

Column: Table_2.xlsx-MsiG_IFNA-complete_IFNA_gene_set
Caption: (ISGs) were common to both SARS-CoV-2 infected AGMs and RMs ( Figure 3B and **Supplementary Table 2**)  Click here for additional data file
Genes (97): IRF9 LAP3 SP110 GBP4 DDX60 IFITM3 TMEM140 SELL BST2 EPSTI1 ADAR CCRL2 OAS1 RSAD2 C1S ISG20 IL4R CD74 LY6E LPAR6 CSF1 CASP8 PSMB8 TXNIP IRF1 TENT5A IFI35 RIPK2 WARS1 IFI44 LGALS3BP MOV10 TRIM21 PNPT1 EIF2AK2 TAP1 PARP12 PSMB9 TRIM14 TRIM5 PSME2 PSME1 CXCL11 LAMP3 STAT2 CMTR1 TRAFD1 PARP14 IFIT2 UBE2L6 IL15 UBA7 ISG15 CD47 HERC6 IFIT3 ELF1 PSMA3 IFI44L GBP2 PROCR MX1 IFITM2 TRIM25 USP18 SAMD9L NCOA7 BATF2 IRF2 RNF31 RTP4 IFI27 NMI PARP9 CASP1 SAMD9 IFITM1 IFI30 TDRD7 IFIH1 NUB1 B2M SLC25A28 HELZ2 TRIM26 CXCL10 PLSCR1 CMPK2 IRF7 GMPR OASL HLA-C MVB12A OGFR CNP DHX58 IL7

Column: Table_2.xlsx-MsiG_IFNA-unique_AGM
Caption: (ISGs) were common to both SARS-CoV-2 infected AGMs and RMs ( Figure 3B and **Supplementary Table 2**)  Click here for additional data file
Genes (29): RIPK2 IFITM1 CNP MVB12A CCRL2 NUB1 CSF1 SAMD9L BATF2 TMEM140 ELF1 IRF1 MOV10 SAMD9 TRIM26 PARP9 PSMB9 NMI TRAFD1 SELL CASP1 IFI35 SP110 GBP2 TAP1 LAP3 PLSCR1 PSME2 TRIM5

Column: Table_2.xlsx-MsiG_IFNA-common_NHP
Caption: (ISGs) were common to both SARS-CoV-2 infected AGMs and RMs ( Figure 3B and **Supplementary Table 2**)  Click here for additional data file
Genes (37): PARP14 CXCL10 EPSTI1 CMTR1 IFI44L TRIM21 ISG20 MX1 ISG15 RTP4 IFIT3 DDX60 ADAR IRF9 IFIT2 RSAD2 TRIM14 HELZ2 DHX58 IRF7 LGALS3BP STAT2 IFI44 IFIH1 IFI27 OASL EIF2AK2 HERC6 TDRD7 PSMB8 TRIM25 USP18 PARP12 BST2 CMPK2 UBE2L6 OAS1

Column: Table_2.xlsx-reactome_neutrophil-complete_neutrophil_gene_set
Caption: (ISGs) were common to both SARS-CoV-2 infected AGMs and RMs ( Figure 3B and **Supplementary Table 2**)  Click here for additional data file
Genes (479): CRISP3 TMEM63A LRG1 ACTR1B LILRB3 RAB5B HPSE HLA-B OLR1 PTPRJ ABCA13 DYNC1H1 ATAD3B TNFAIP6 RNASET2 NDUFC2 GM2A EEF1A1 DYNLL1 LAMTOR3 ITGAX DEFA4 IGF2R ILF2 PDXK CLEC5A PECAM1 DNAJC3 TBC1D10C LILRB2 IQGAP1 AMPD3 PTPN6 APRT PPIE CDC50A ARHGAP9 DEFA1B STK11IP ARPC5 SIGLEC5 PRSS2 MAPK14 RAB10 ITGAV FRK OLFM4 PA2G4 PSMD2 DSN1 BPI MANBA S100P ORMDL3 CTSH LPCAT1 GHDC KCMF1 S100A8 SLCO4C1 ACTR10 LTA4H VAMP8 HSPA8 RAB3D PSMD3 ITGAL RHOG DPP7 PSMA5 HK3 TYROBP PKM PYGL CD53 CRACR2A FABP5 TOM1 CPNE1 PIGR PSMD11 CD55 ANPEP ARHGAP45 SERPINA1 MMP25 CLEC12A IQGAP2 KCNAB2 HGSNAT B4GALT1 ATP6V0C LAMTOR1 CFP PSMC3 CD68 SERPINB1 CAPN1 GSTP1 CFD SYNGR1 DNAJC5 ANXA2 IMPDH1 NRAS ATP8B4 HSP90AB1 PYCARD SLPI ALOX5 AP1M1 ATP6AP2 LCN2 EEF2 GALNS TMT1A KRT1 ADA2 VNN1 GMFG RAB14 GUSB COTL1 C3 NEU1 SLC44A2 C5AR1 NFAM1 SIGLEC9 ELANE ORM2 MMP8 CTSA GSN MVP CTSB CD177 IST1 XRCC6 TRPM2 SNAP25 PPBP C6orf120 DERA CXCR2 FAF2 AGA CD33 ALDH3B1 MS4A3 ALDOA TMEM179B SLC27A2 MGAM HSPA6 PSMD6 BST1 MLEC CAND1 CD47 RAP2C DYNC1LI1 RAB18 GPI SURF4 GYG1 MAGT1 TLR2 CDA RAB24 TUBB MMP9 RNASE3 LILRA3 PSMD1 GLB1 PLEKHO2 S100A11 RAB31 SERPINB10 PKP1 CD36 ITGB2 ARG1 QPCT ALDOC PSMA2 CYB5R3 ENPP4 MOSPD2 CD93 CTSS HP PRDX6 CTSG ARSA QSOX1 ACP3 CAP1 PGM1 GLIPR1 CHIT1 PTPRC KPNB1 AGPAT2 RAB3A ARMC8 VCL B2M CKAP4 PLAUR ADGRE3 BRI3 JUP CANT1 CYFIP1 HSP90AA1 HSPA1B PLD1 ADAM8 CR1 VAPA CALML5 APAF1 UNC13D GCA TSPAN14 UBR4 CNN2 NFKB1 CXCL1 RNASE2 ATP6V0A1 TCIRG1 CHI3L1 FGR ACTR2 STING1 CYSTM1 PSMB7 CAT DDX3X AGL S100A12 HVCN1 PRSS3 CD14 PRG2 PADI2 PTAFR SVIP PSMD13 OSTF1 AP2A2 CEACAM1 DNASE1L1 LAMP2 S100A7 LTF COPB1 AZU1 BST2 RAB5C CPPED1 NAPRT FTL CREG1 LYZ DOK3 ANO6 SPTAN1 GAA GGH RAP1B STOM DBNL RAB4B MCEMP1 CEACAM3 IRAG2 ACAA1 STBD1 TNFRSF1B FUCA2 PTGES2 DNAJC13 TMC6 RAB7A ATP6V1D ROCK1 MNDA DSG1 PRG3 A1BG HBB CYBB PSMD12 GPR84 TICAM2 RHOF PTPRB TRAPPC1 ADGRE5 GNS ADGRG3 PRTN3 YPEL5 FCAR CCT8 IDH1 NPC2 FGL2 CTSC GDI2 TTR ACLY ATP8A1 VPS35L ADAM10 PYGB FTH1 PRDX4 PSMB1 CD300A NFASC C3AR1 AHSG RAB27A AOC1 CD63 ITGAM PSMD7 LAMTOR2 FLG2 RAP2B PSMD14 MGST1 CTSD BIN2 OSCAR NHLRC3 VAT1 CD44 RAC1 RAB6A SIGLEC14 CCT2 CSTB SLC15A4 RAB9B CEACAM6 CDK13 CMTM6 COMMD3 SLC2A5 ARL8A DOCK2 FRMPD3 DGAT1 FOLR3 HLA-A NME2 LRRC7 SNAP23 RAP1A MAPK1 CXCR1 HEXB STK10 SELL IMPDH2 HSPA1A PRKCD NIT2 SLC2A3 RAB37 TMBIM1 RETN HEBP2 GSDMD SCAMP1 GLA CSNK2B CTSZ SERPINA3 CAMP CAB39 NCKAP1L ATP11B SDCBP CPNE3 TIMP2 TCN1 PTX3 GRN DIAPH1 DEFA1 SERPINB12 HLA-C CEACAM8 PNP SIRPA ORM1 PSAP ATG7 NBEAL2 MPO CEP290 DSC1 DSP RAB44 PTPRN2 PLAU COMMD9 CLEC4C TXNDC5 PGM2 MIF ATP11A FPR1 PGLYRP1 PFKL LAIR1 SERPINB6 CD59 HMGB1 SERPINB3 PAFAH1B2 DDOST FPR2 CYBA ARSB PRCP EPX P2RX1 ALAD C1orf35 LGALS3 APEH HMOX2 CRISPLD2 PGRMC1 CHRNB4 FCGR2A PDAP1 DYNLT1 PLAC8 ASAH1 S100A9 XRCC5 FCGR3B TARM1 HUWE1 CLEC4D NCSTN CD58 SNAP29 GOLGA7 MME CST3 SRP14 RHOA FCN1 FUCA1 TOLLIP PGAM1 PPIA FCER1G VCP MAN2B1 PSEN1 HRNR ERP44 DEGS1 PSMC2 SIRPB1 SLC11A1 LAMP1 TUBB4B

Column: Table_2.xlsx-reactome_neutrophil-unique_RM
Caption: (ISGs) were common to both SARS-CoV-2 infected AGMs and RMs ( Figure 3B and **Supplementary Table 2**)  Click here for additional data file
Genes (6): CEP290 PYGB DYNC1H1 AGA HSPA1A GM2A

Column: Table_2.xlsx-reactome_neutrophil-unique_AGM
Caption: (ISGs) were common to both SARS-CoV-2 infected AGMs and RMs ( Figure 3B and **Supplementary Table 2**)  Click here for additional data file
Genes (58): VAT1 CD53 GNS CTSZ RAB31 CPPED1 CD300A DYNLT1 HSPA8 RAB5C HSPA1B SDCBP ACAA1 FGL2 FCGR2A RAB44 MAPK14 GSDMD MNDA PSAP CAP1 PRCP ALDOA PSMD6 QSOX1 MVP LAMP2 LRG1 RHOG IST1 LAMTOR1 OSTF1 ITGAM CKAP4 CMTM6 PLAC8 PLEKHO2 RAP2B LAMP1 HK3 PTX3 BRI3 PTPN6 ROCK1 JUP RAB4B AZU1 C3AR1 IDH1 GLA GRN RNASE2 RAB27A SELL CD63 GSN TNFRSF1B SIGLEC5

Column: Table_1.xlsx-RH-blue2
Caption: 6 modules in the AGM dataset and 8 modules in the RM dataset ( **Supplementary Table 1**)  Click here for additional data file
Genes (383): PPFIA3 ANGEL2 DHRS1 UTP11 SLC39A10 NOLC1 RRM1 HIRA SIRT1 LRRC58 OLA1 TGFB1 SRSF7 SLC4A1AP RIN2 ODF2L TDRD7 IFI27 PSME1 IFI6 DCAF5 VPS50 MRPL13 RSAD2 UBQLN2 URI1 FXR1 FASTKD4 AKAP8L MX2 TBL3 ACO1 ARL14EP MICB CXCL10 TENT4A ANXA6 MVD HTT LZIC POLG ZNF33B SMTNL1 NDUFS4 FTSJ3 LRPPRC NAA15 KBTBD3 SLC30A9 HTATSF1 TRA2B ZBTB21 IFIT2 SMAD5 MYOF LSM8 RPA4 PI4K2B ZNF37A ATP10D ZBP1 SUPT16H OBI1 ACSL5 ARMCX1 TREX1 DDX60 ZNF184 GRSF1 SIGLEC1 CYP4V2 ETAA1 ANXA10 HERC6 ATPAF1 RIGI MSANTD4 ZNF618 RMC1 SCAPER LMF2 PARP14 ANKRD12 RBM41 XPOT XPO1 SKIC3 ZBTB35 NFYB CCL22 RGS1 UBAP2L MATR3 OASL TRIM25 MIB1 CHRNB1 TRIM21 EPSTI1 MRPL47 HERC5 MAGED2 USP18 ASCC3 APOBEC3A STAT2 ABCE1 MRPS7 IBTK USP5 PCGF5 LARS1 DROSHA YME1L1 EMC9 ZNF551 NR1D2 MPHOSPH10 NUP188 ZRANB2 SCOC COPS3 ZNF605 STAT1 PBDC1 DPM3 UBE2L6 SLFN5 SOCS4 LARP4 DHX58 PARP12 AFAP1L2 HSPA1A RABEP1 ALG11 SUB1 CCDC121 HPRT1 GIMAP6 MTREX ZNF510 TMED10 CERKL BMS1 SDC3 N4BP2L2 SLC39A6 SCLT1 ESCO1 HECTD2 L3MBTL2 SLC25A5 CUL4A TARS1 UTP14C ADH5 RIDA LACC1 HSPE1 BAHCC1 EED BBS7 EPHA2 TNFAIP3 ISG20 ZNF420 ITGA4 TWF1 CNOT2 OTUD6B OAS3 TP53RK OAS1 SEC24D RSL24D1 RBMXL1 MRGBP EWSR1 LYAR RTP4 XAF1 MAP2K4 ZNF644 CUL2 PLLP CHUK IFIT5 CCT4 ATRX EML2 EIF2AK2 ARAP2 MAN1A1 ZNF790 POLR2K CACYBP METTL14 PIPOX CD274 ADORA3 SYNE2 YAE1 PHF14 SPON2 UBQLN1 GTF3C4 OTUD4 DYNC1H1 G3BP1 LAG3 NYNRIN DNAI3 IFIH1 CAPN2 VRK2 DRD1 RABGGTB IRF7 ADCY7 PYGB FAM216B FRA10AC1 DDX60L SAMHD1 SRP9 YIPF5 BST2 FKBP3 GFUS KARS1 PRPF39 ANKRD46 CCDC82 TIGIT YWHAG RAP1GDS1 LGALS3BP ZBTB1 TGS1 RBAK CMTR1 BCOR MIOS THAP1 BOP1 MICU2 MTERF1 IFI44L COMMD2 MX1 ANKRD49 UFM1 DDX19A WDR48 TACO1 PIK3R1 PML ECHDC1 TOR1B OAS2 NAA50 HAUS3 RB1 POLR1A NFKBIE AGA CEP290 UTP15 AKAP5 ZCCHC2 ELMO2 ACOXL TMCO1 LMAN1 NEDD1 GPATCH11 TRIM14 IFI16 ATAD2 AGRN TNK2 SIK1 PDP2 DYNLT3 TRIP11 SELENOI RUNDC1 PRPF40A HSPA14 ATF3 EIF3E ECPAS MRPL19 RBM27 OLFM1 CCDC14 ZNF234 LCORL ISG15 TMPRSS2 MBNL1 IRF9 CASP8AP2 PCM1 ZNF146 PDS5B DDX51 DNAJB14 TDRD3 CXXC1 INCENP CETN3 RNF213 IFI44 IFIT1 FASTKD2 TIA1 PSMA4 GM2A PHAX HNRNPAB MAP4 PSMB8 NUP205 CLEC2B TP53BP2 AP1AR PTBP1 APOL2 COPS2 CHM HELZ2 CMPK2 AARS1 CHMP5 SNTB1 TMEM51 TMEM123 POLR1D WDR36 SSB RFX7 CALHM6 SPCS3 FGFR1OP2 RETNLB SLC12A7 ZCCHC10 YWHAQ NUDT21 PLEKHN1 MOB3C ADAR PES1 PPCS ELP5 FNBP1 SPATS2L ESF1 CCDC7 SS18 ACVR1C POLR2M APOL6 IFIT3 NXT2 EBAG9 VPS13C GCK HNRNPA3 SLC39A9 NMD3 DDHD1 GLS PEAK1 UQCRC2 KCTD14 RNF20 RIOK2 DDX1 KCNA5 MED1

Column: Table_1.xlsx-RH-brown2
Caption: 6 modules in the AGM dataset and 8 modules in the RM dataset ( **Supplementary Table 1**)  Click here for additional data file
Genes (794): ACOT2 MCOLN2 PTPRCAP PCDHGB4 SLCO4A1 GFI1 BLTP3A GPT2 HLTF HBQ1 FARSB EIF3J RBM15B GNB5 CD1B MADD USP30 PPIP5K1 MOCS2 PAN2 METTL16 RIMS3 GPRASP2 DHX57 CHST12 KIF3A CD226 ASTE1 CDR2 TMEM243 TADA2A UPRT CPE APBB1 RPAIN NAA40 NOXA1 TMIGD2 ANKAR SNX16 ZBTB25 NBEAL1 CLDN4 SLC2A9 NOP10 TC2N ZNF331 KLHL8 RTN4IP1 SATB1 ALX4 RIC8B PLCG1 OSR2 CCND2 CPSF6 STAU2 PLIN1 SLC6A7 STX2 TRIM31 SPATA6L LYZL6 PTX4 COQ4 FLT3LG KIAA1328 MMD SORBS1 CEP250 GPR55 PPP1R13B SLC25A53 JPT1 ZFP37 MAB21L1 EXTL1 ZNF683 MEX3C SLC16A6 DYNC2I1 ST3GAL3 SNPH AIG1 S1PR1 SLC37A4 GALT TNIK FASLG AKAP1 R3HDM1 CHPF FSIP1 ZC2HC1C SLAIN1 EHMT1 CNTROB TOB2 CC2D1B TSEN54 SHROOM3 CBLB HAUS7 CAMSAP1 ZNF30 ZNF319 POGLUT1 DUSP4 DOCK3 PLEKHG2 MRTFB CXCR3 KLHL3 PATJ SH3PXD2B NAA60 ZNF581 DDX3Y MAP2K6 HIF1AN NIPAL1 JAKMIP2 ZNF395 PRKCA DSN1 ORMDL3 PDE4D MPI ADSS2 HACD2 PTBP2 CHPT1 TGFBR3 GORASP2 THAP3 CEP97 TYW3 BTBD6 DAPK2 VPS45 CALD1 KAT6B ETFA PLCH2 REV3L CABIN1 RNF125 ESYT1 SLC35G1 USP53 RAB11FIP3 PON3 FAM222B TMEM156 MTX3 BLCAP BFAR TDRKH REPS1 MBLAC2 CRTC1 USP2 FYN SIMC1 TBXA2R ZNF286A SEMA4C SYTL1 ANK3 RANBP3 TUT4 ACKR5 CWC27 TOX TGFBRAP1 SPRY2 CRTAM TAS2R46 MTRR ZC3H12B SCUBE1 XPO4 PDZD4 POLR2I PDCD2L ACP2 AKIP1 SNAP47 REC8 RASGRP1 FOXP3 MAPT NAA35 PIGP PTPN22 GPER1 ZBTB38 DNMBP TMEM97 ZNF114 WDR35 FCER1A DTNB ZFP82 ANKH PGA4 DNAJC1 TSNARE1 TMEM216 NT5DC3 KANSL2 SMIM5 ANKRD39 CD109 ADAMTS7 ZFP62 EML4 SMIM13 PYHIN1 CD84 HABP4 RTEL1 RALGAPA1 ZNF682 ZNF473 TOP1MT CD3D NOG IL2RG GCNT4 RTP5 PEX3 SOD1 PKDREJ PJA1 ZXDB MTPAP KNDC1 GIT1 PRKCH GLCCI1 KIF3C SLC39A14 MATK RPTOR RPS6KA3 CLEC12A NBAS PLEKHF1 HLCS MRPL12 C2CD2 KIF27 CHST6 WDR59 TBC1D10C ATP8B2 ALKBH1 MAP3K4 ITM2A RHOF COPS7B FOCAD TMEM177 ENO2 AOC2 BBS9 GRAP2 RTL10 AGAP2 TAF2 NTPCR TRPM8 ENDOG KLRC1 CX3CR1 COCH LIG3 CCR5 L3MBTL4 RASAL3 INPP5E MLLT3 PEX5 MLH1 ZBED8 CD244 KIF7 TAS2R3 TAF5 ST6GALNAC3 ARHGEF33 LRBA CFAP100 ZCCHC14 APBA3 ZNF428 ZNF195 EDARADD SACM1L MAP10 CD96 SFRP5 ZNF302 ZNF32 TDP1 HBG2 OTULINL TENM1 TMEM135 CHD6 LLGL2 CNNM2 NLRC3 ZNF275 SNAPC3 CAMK2A KRABD3 SUGP2 ZBTB39 NMUR1 BTLA PRKCQ PBX4 GFM2 KRTAP29-1 SLC26A2 LIN7B PLXNA1 TCAP PRR5L ISL2 TTLL11 FAM219B DLGAP3 LAT TP53 PDK2 THYN1 SDHAF1 JADE1 STAG3 CD4 APBA2 DIP2C SAMD3 TERF2IP SOX12 PLEKHA8 TBC1D19 ALMS1 ADAMTS10 DNAJA4 YTHDF1 CD28 UNC5B CLIP4 SEC23A MYO6 FBXO32 DACT1 SNRNP25 MEX3A TTC21B SORBS3 EPHB6 UBL4A DPP4 BAHD1 CLIC5 CTNNBIP1 HMGN4 PREP RBL1 ENPP4 CATSPERZ AP3M2 AFG2A PPP2R2B NT5C3B CDC25B NFATC2 RETREG3 RRP7A SLC7A6 OXCT1 GATD1 MIF4GD SPINK2 EDEM3 IL12RB1 CCSER2 CD3E MRC2 VRK1 GAL3ST4 TMEM204 HEMK2 RNF214 ZNF891 RCAN3 HEG1 RWDD2A MRPL48 RBBP7 ACOT7 ESYT3 TCP11L1 GPR183 ST8SIA1 RHBDF1 EXOC6B ATXN7L2 PARP4 ZNF26 OSBPL3 NIPSNAP1 DNMT3A TSSK4 DIS3L ODR4 PLCXD1 NDUFAF7 PREX2 HNRNPR GABBR1 SLAMF6 PIK3C2B PRKAR1B BEND5 GPR132 LPIN1 IL27RA GSTT1 PTMS USP36 IGFALS ABAT FAM32A CEP57L1 EGLN2 CLSTN3 CFAP70 SPIN3 SMTN RSBN1 FRMPD3 MAGEH1 IPO9 AASDH SELENOM DISP1 EDRF1 NOL4L KRABD2 DENND2D S1PR5 PLEKHA1 DBP ZNF576 ORC5 PATE2 TET1 MXD4 HPCAL4 TXNDC15 INTS1 CFAP92 SAV1 FILIP1L ALDH5A1 STXBP6 HNRNPLL RFX8 LRP5 EFCC1 CEP192 SLC38A1 VANGL1 ABCC10 RAB42 SKAP1 UBASH3A SUMO2 LANCL3 CRYBB3 PIGW WRNIP1 AKAP12 SERINC4 DNAJC18 ATP1A3 RRAS2 ZNF557 PDGFRB LCA5 DYRK2 TSPAN2 BUB3 GPR84 CEMIP2 GZMB CNOT4 OSBPL5 CEP104 GTPBP8 AMZ2 SIRT5 CD3G PITPNC1 GDF7 ERMP1 SFXN1 SEMA3G GALM TMED3 DDA1 FBXO31 GLRX2 CCDC89 RPS4Y2 ZNF541 SLC27A4 FTO LBH MAPK9 CMA1 CUTA PPP2R5D BACE1 SLAMF7 KLRD1 NR4A2 DTX3 IFFO2 EPB41L5 RIC3 CHAMP1 ZSCAN16 TTC19 ZBTB37 PDZRN3 ADSL CHD3 NCAPD3 EXT2 PRMT9 CD6 PTTG1 COA1 METTL8 RGS3 PTGR3 SLC25A32 STX8 MTF2 SSBP4 PTPN4 CTTNBP2 P2RY10 SMAD7 CDC14A ATRN LY9 FAM117A EDAR CD247 RDM1 ABHD15 ZNF202 SMAD2 CCR6 PLEKHA6 RARS2 KIAA0408 SPN GATA3 RARRES1 SH2D1A PPP1R3F ELP4 POLR1E POU6F1 EVPL KLRG1 STAT4 TNNC1 SYTL2 PIGK CDC7 KIAA0319L OSBPL7 MOCS3 SH2D1B MTMR1 CD1A TBC1D2B UQCC2 SLC16A11 CLNK PDGFA ZNF212 PRPSAP1 PRSS57 ADGRG1 FAAP20 HYI SLC25A42 PTDSS1 PLEKHA5 PHLDA1 RBM26 RASGEF1A IL21R EARS2 ACAP1 ERVFRD-1 MTAP TTC12 GPR171 GPHN MIGA1 TAOK2 INKA1 CENPK DUSP8 SIPA1L3 PRDM16 RALGDS ST6GALNAC6 ANAPC7 PANX1 AEBP1 SH2D2A TSHZ1 RORA CALHM2 GNA12 TLE5 LRRC10 MAPKAPK5 ZKSCAN7 MIEF1 ACTN3 PLXND1 ALG12 ETS1 MMS19 ZNF669 ARL4C TMTC2 ULK3 INTS10 ATXN10 CAMK4 SIRAL2 TPRN NTN4 KCNT1 ACOT11 CCDC183 PCDHGA12 PDK3 SEPTIN11 ABI2 CD5 AIRE GNPDA2 SMCO4 ZNF544 SUCLG2 PIK3IP1 DCAKD PLPPR5 SCRN2 TIMM21 ITPKB SALL2 ZFP64 PLIN3 PCDH1 CXCR6 CTLA4 KLF12 DHPS VPS13A CACNB3 ITPR1 SLC2A4RG TARS3 UBE2F CALM1 MYEF2 PGM5 ZBED2 IMMP2L PLPP6 THEMIS MAN2A2 LHX4 REV1 LRRC75B INPP4B SEPHS1 CGREF1 LCK PRPS1 FADS3 ADCY9 MTOR AKR7A2 ZNF383 SLC22A17 GALNT17 HS6ST1 CHD1L MLLT11 UBE2V1 ITK NFATC3 GZMH DMTF1 PDE3B QTGAL IMP3 MRPL51 CYB5A CRY1 MCCC1 RTTN TMEM117 GGH KCNA3 CYB5R5 RGS9 HDAC10 BCR CD2 LEF1 ALKBH5 EEIG1 PHF21B BRF1 STMN3 CD8A GTF2E2 ZNF782 LTBP3 IP6K2 GIMAP5 EIF1AY LPAR5 CPTP SKP2 PHC1 SLC4A7 SEC14L2 CEP164 SLC66A3 ACTR3B DNAJC15 ANKRD54 RMP64 ZNF689 CHID1 CCL5 JRK SLC1A5 PIAS4 KREMEN1 FOXD1 STK39 PLPP2 ZNF75D ADAM12 YPEL1 TRERF1 EVL IL2RB AKT3 DICER1 LYNX1 RBM46 CCR7 PCNX2 TRIM37 EEF1AKMT1 FRMD4B PTGDR BMI1 NSG1 SLC1A4 PDS5A IL18

Column: Table_1.xlsx-RH-darkslateblue
Caption: 6 modules in the AGM dataset and 8 modules in the RM dataset ( **Supplementary Table 1**)  Click here for additional data file
Genes (444): EMILIN2 SMPDL3A S100A4 MT1M UBXN4 FMN1 SCCPDH MAN1B1 TNFAIP2 CD163L1 VPS52 ORAI2 CTSC MITF COASY PARP3 PIGS MAFB GBF1 TIAM1 SNRNP35 GAS2L1 TSN PCNT LRP1 SERPINE1 LILRA6 GAPDH LHFPL2 CTSH CFP LRRC8D M6PR PFKP PSTPIP2 SP6 TMEM86A GPR162 RAE1 YKT6 TUBB1 SEC14L5 KIF13B PLCD1 GAA HRH2 RASSF4 TM9SF4 GP5 CNTNAP2 CTNND1 ITGA2B TSKS PLXDC2 TBL2 NDUFB4 NAT9 ENPP2 MED8 THBS1 SLC46A1 SAMD10 ITGB3 DES MLST8 AZU1 TMPPE ACER3 PDE8B KCTD17 ATP5ME CD33 GNG11 AP2S1 CYP27A1 IFI30 NDUFA11 SEC23B MCM3AP KCNQ1 TOR1A ZNF629 ABCC1 LAMP1 MN1 CLTC IDH1 IGHMBP2 SBF2 DNM1 GNA11 UCKL1 MAP2K1 ADAP2 ITPRIPL2 GLTPD2 ZMPSTE24 NAV1 GSTK1 NINJ1 P4HB BLTP2 NCOR2 ST14 PSAP LIPA TFPI XBP1 P2RY2 ERGIC3 SIL1 GLTP VLDLR LRRC25 SGSM3 SH2B2 ZNF334 MAPKAPK3 SLC61A1 S100A2 IL33R TMEM184B PPT1 PDCD1LG2 SYT15 CCDC9B SMCR8 UGP2 ARHGAP6 TRABD ARMH3 GOLGA7 PCDH17 TRPM6 DTX4 ACVR1B P2RX7 SPATA2 LTBR CCR1 STX18 SLC22A4 FCGR1A DNPEP POFUT1 PSD3 EIF2AK4 PARP10 PTGS1 SMIM7 NID1 KCNAB3 PLBD2 OGFR SELP CIAO2A NAIF1 BAMBI LRRC8B CAVIN3 CLUH ACSS2 MGST1 MOB3B COPS7A NPC2 ZNF35 CD151 GSDMD MYLK NDUFS1 SLC37A2 ZDHHC14 TNFRSF21 NCKAP1 ARHGAP31 SASH1 OSBPL1A CHCHD2 PTPN9 CD36 TRAPPC1 PLAGL2 WDR1 SLC29A1 PTGER2 CERS2 CD93 CSF1R ENO1 TRAPPC11 DLK1 TTYH2 MPV17 ZMYND15 ZEB2 PSMD11 SETD7 ANAPC15 NDUFC2 PPP5C KIF1C CDC42BPA TSPAN17 ZNRF1 RAB39A CDKN1A WDR41 ABI3 CDK18 TMTC4 MYDGF ROGDI SESTD1 COPG2 SLC4A2 GANC SH3TC1 CLEC1B NXN LSM2 RASA4B SGTB UAP1L1 PPDPF LTA4H NUP93 NCKIPSD NEURL1B RAB44 SND1 GCSAML XPNPEP1 ATP2A2 CARD9 GMPPA TIFAB NAPRT TIPE3 TREM2 SCN1B ALAD ARHGEF40 PTGDR2 CLU CD163 FDX1 KCNJ2 NAGPA CLEC7A CAST LARP1 ARHGAP10 FAM234A CD300H MBOAT1 PPP2CB CMTM3 AGO1 S100P CHIT1 FCER1G MARVELD1 TIMP1 LDLRAD3 NQO2 DCBLD1 GALK1 CAPN3 NAALADL1 CAPN1 F5 LTBP1 DOK2 SLC38A12 DDX41 SMAD1 ZNF641 ESAM SETDB1 ZMAT3 DOK6 CD300C UNC13D DAB1 BPNT2 GPRIN2 MAMDC4 STK3 NHSL1 NFE2L2 LY86 SPNS1 FIBP CTTN VWF SUSD1 CD68 DISC1 ZBTB42 CCDC149 TGFBI NDUFV2 CYFIP1 MSR1 PGK1 BCL2L15 PRKAR2B CCDC69 SCAMP1 ADA2 ALDH1A1 LAMTOR1 KCNK6 CBS POLR1H VMO1 KLF4 SLCO3A1 SNX10 VAT1 PGBD5 LILRA1 MARCKS CNDP2 PLCB3 TNFRSF1B ZNF503 GFRA2 ZFHX3 SAP30 TMEM150B HEXA NIBAN2 ZNF44 SLC38A7 TNFSF13 TBC1D8 NT5M EPB41L3 PDE3A PKNOX1 MFAP3L ZSWIM5 LAMB2 VMP1 MYCBP STING1 MAPRE1 ARHGEF10L VSTM1 IQSEC2 DERA PRCP WWC2 XRN2 THBD KIF16B YIF1A RHEX CDC42BPB PRRG4 CASP9 P2RY11 TMX1 DVL3 CCDC12 SHTN1 CTNS EREG DNAJC16 SHC1 IGFL4 HDLBP CD300E DPYD ATP1B1 WWTR1 EXT1 DOCK7 SYNE3 LILRB1 TMCC3 FN1 CMKLR1 TAF6 CMTM2 LILRA4 F13A1 HADHA FEZ2 TAX1BP3 SREBF2 LGMN CDK5 CRLS1 SLC2A6 ZSWIM7 HMOX1 ERBB3 KCND1 CTSA OLIG2 RAB20 WDR11 DLG5 ATOX1 XRCC2 PAK4 EFL1 ITGB5 RTL5 CNTLN FFAR4 ARHGAP23 ADAM15 DDOST TBC1D2 EPS8 SGSM2 CTSB FLVCR2 DAGLA FNIP2 PLA2G4A ANKRD9 GRK3 CFL1 PTGIR RSPH4A INSIG1 CASP5 E2F3 PFKL ALDH9A1 PCP2 KDM4A RSKR CS P2RY1 PLXNB3 TCF7L2 EPX ABCC3

Column: Table_1.xlsx-RH-lightslateblue
Caption: 6 modules in the AGM dataset and 8 modules in the RM dataset ( **Supplementary Table 1**)  Click here for additional data file
Genes (1907): SLC24A1 ABI1 NSMAF ZNF821 IVD UBC PSTPIP1 PPP4R1 RAB27A RNF146 HNRNPA1L2 SDE2 MMP9 FURIN BOD1L1 CACUL1 NUCB1 SRPK1 SGSH PECR TBC1D20 GCLM SLC35A5 HDAC4 ZNF316 SMCHD1 RAPGEF1 ABHD3 WDR45 FGD4 UBE2J1 CCL4L1 CAPG HSPA6 CILK1 MTMR3 GAB2 NTRK1 PDE4B MAPK1 LIMK2 IRF2 TOM1 ANXA3 SIPA1 MME TOPORS TMEM167B SLC25A16 CD302 ARPC4 HECA ADAM19 HEXIM1 CDC42EP3 TANK MAP1LC3B TCF4 ZNF614 RAB9A LYRM1 DMAC2 ULK1 CUX1 CHST11 KPNA6 LRRK2 GSE1 AKAP17A DBNDD1 PFN2 FBXO24 GCNA H1-6 RIN3 MTCH1 BBS4 PPP1R3B CIITA RLF WDFY2 ACTR2 ATP6AP2 EZH1 FFAR2 RUNDC3B ATG16L2 PSMB9 ZBTB49 ZFAND3 CEP162 NEXN OSTM1 GDI1 CELSR1 KATNBL1 NOCT TTC33 PPP2CA POU2F1 ST3GAL4 TARBP1 ZSWIM6 ATXN7 ATF1 ATF7IP CYP3A7 CHSY1 CYB5R4 KDM3A APMAP ELF2 MYL6 JAK1 ACAA1 UBLCP1 ANKRD11 RHOB CLK3 TMEM86B LY75 HOPX PGD PGLYRP1 ZNF24 PDCD5 ATG13 RNF141 PIGV ANKRD53 TAPBP AGBL2 GNPAT CMIP CRKL TRIM62 GSAP GLA SLC6A6 SLC35A2 B4GALT1 PAG1 CSAD SYTL3 SULF2 CELF1 PPP1R10 TFEB SGPL1 ARID2 EMB DENND3 GLYR1 DEF8 IREB2 DNASE1L1 GMPR2 CD180 AKNA LMTK2 TNPO1 ZNF335 ZYX ITPR2 BCL6 GGCX HPD PTPN1 LNPEP SLC28A3 POLR2D PLCG2 ZBTB24 IDO1 GPR27 ABCA1 ZNF281 NGRN CASP8 CYB5R1 SH3GLB1 ZNF552 MICU1 RLIM IGF2R KCMF1 PLAC8 SH3KBP1 TAF10 ZNF655 LPGAT1 PIK3R6 ZDHHC7 ATP11A CSF2RB NATD1 MYL12A GPBP1 RASA3 ANGPT4 SLC43A2 SERTAD3 PLEKHG6 CDC50A OLR1 RAB8A FAM131B RNF130 GNB2 PGM2 MAB21L3 SERAC1 PDGFC ELK3 CRYBG1 GNMT KLHL21 MEFV ZNF516 MKLN1 REM2 PGAP6 RTN2 CEP120 ALPK3 APP HERC1 CEACAM6 GOLPH3 DAPP1 RAB5B HDGFL3 RELL1 YIPF6 TNRC6B HHIPL1 ZDHHC18 PIM2 MAST3 ATP13A3 BTN2A2 LRRFIP1 N4BP3 CARD14 NR2C2 VPS37C CNPPD1 FRYL IL1B TP53I11 PWWP2B PI16 LRRC75A IFNLR1 GGA2 ITCH TLR4 ARPC3 PISD SLC9A1 MTURN N4BP2 PLEKHG3 XPC PRICKLE3 PAPLN LRCH1 TMEM88 ITGAM SPI1 SAMD4B FES ATP6V1C1 IRF1 RHOXF1 UBE4B NIBAN1 PPP1R12B USP35 CELF2 MAP2K3 SF1 TCP11L2 SMPD4 TPST1 OSTF1 ZBTB7B KMT2B ATP6V0B TOR4A SLC16A3 DOCK5 KLHL24 PPTC7 ELF4 CYREN IFNAR2 EZR ABHD5 ADK LTB4R VEZF1 EIF4G3 CCPG1 FAM193B RIPK3 FRMD8 NAMPT LCOR SLC45A4 IFRD1 CUL4B CDH26 BAG6 IL6R AKIRIN2 SNX13 ARIH1 EXOC5 NCAM1 LCP1 SLC12A9 ADAM17 SH3BP5L WWP2 CTDSP2 BCL2L13 AGPAT1 ATP9B FOSL2 REEP3 TBC1D14 STK4 SLC47A2 TMEM167A IQSEC1 DCAF7 TNFSF8 WDR33 NCF2 FZD1 SAP30L MRTFA GSDMC FCHO2 ARID4B ATXN1 MITD1 MAP1LC3A TNFRSF10C PODXL2 ARAP3 TKTL1 NR1H2 BTN2A1 SELL AIM2 MYD88 LCP2 ARHGAP9 STXBP2 TMBIM4 LILRA2 STN1 H2AC6 PPM1L ADAMTSL4 ATP6V1B2 TAGAP GNAT2 GLIPR2 RIT1 RNF13 PTTG2 ARHGAP19 MTCH2 NUDT3 PPM1H PRUNE1 CYSTM1 ITGAX SLC25A51 IL1R2 SKI CCM2 KLF7 WDR26 CD58 SIRPB2 TMEM170B TTYH3 XXYLT1 RAF1 TSC22D4 RXRB ANTXR2 B4GALT5 GCA MOB3A RFLNB ATP11C DENND5A CHP1 SAMD9L CDC5L SLU7 MAPKBP1 CCDC159 DYRK1A LRRK1 ITIH2 SMIM3 YTHDC1 ELMO1 MLXIP UBR5 PIK3CA TREML2 VPS37B TMCC1 TMEM41B WAPL HIGD1A CNOT3 AP4E1 TNFAIP8 ARMC10 RETREG2 USP34 AKAP10 NAIP SLC12A6 RBPJ NARF ZNF646 GNAI1 CDK14 SESN2 USP4 PAFAH1B1 RNF145 SENP2 TBC1D23 VCL KDM5B KYNU TMEM131 TP53INP2 SON ASXL1 TMEM140 TOM1L2 SOS2 USP49 BMX GPBP1L1 STAT5B HCLS1 RAB11FIP4 TSPAN16 NADK RBMS1 CDA NCF1 RNF19B TLR8 MANBA MIA2 RBM5 KLF6 TEC MRPS15 OSBPL8 CLCN5 DGAT2 RCBTB2 XPO6 EDEM1 PPM1F RAP2C ACP3 IRF8 ADAM8 BTN3A3 CRLF3 CCNG2 SRRT PTGES TTC7B VASP FCGR2B HEXIM2 PFKFB3 AFF1 PRSS21 FUT7 FPR1 BRPF3 RUFY1 ARNT MVP CREBRF PFKFB4 JARID2 MEF2C CXCR4 WIPF1 BICRAL ITPK1 ZFYVE26 CCDC125 MOAP1 DCPS STK35 DDIT3 DOCK11 TMEM165 MAP4K4 NOD1 BEND7 MINK1 PER1 SEC14L1 TTPAL MAG LAMA5 EMSY SRI BAZ2A AGO4 HAL PLEKHA2 TRIM5 PRDX5 DOK1 DUSP1 HIP1 ABHD16B PARP8 RFFL PATL2 PLAU ZNF747 DRC9 FRAT2 SLC46A2 KCNJ15 CGAS ILK DGAT1 RASSF5 LACTB KIF21B RNASET2 CAMKK2 SAMD12 PPP1R35 IST1 LY96 GRK2 VPS4B ATP6V0E1 NDRG1 CAB39 SLC25A33 ENDOU INKA2 OAT KLHL12 RICTOR F2 ARL6IP6 KDM4B GPR137B SREBF1 MCOLN1 KMT5B ZNF608 MSRA DPY19L3 RNASEL LILRB3 PLCB2 GK5 SYNGR2 SBNO2 PPP2R5A TMEM164 USF1 LAPTM5 OXSR1 GNAI2 AGO2 TAB2 STXBP5 HGF B3GALNT1 CASZ1 TRIM22 AGER SKIL ACTR10 ALDH3A2 NFKBIZ UBR2 GSN DUSP6 STK38L GDPD3 SLC51A MBD6 MOB1A DOP1B CD177 SSH2 ZNF776 RARG PPL HNRNPC LCA5L SLC39A7 NUP98 PTEN TMBIM1 KMT2E PAK1 PPP1R9B OR2A1 PTPN2 ADD3 NFKB1 SNX3 REPS2 PTTG1IP TRIM8 MED25 TXNIP TLE3 PRDM8 CDK5R1 MAPK14 ATP6V1A PPM1B DIP2B EEPD1 CYP17A1 UPF2 PIP5K1A LSP1 CASK PAN3 PRR14 CHD2 ANKRD17 TAGLN2 DGCR2 CCDC126 RRAGA ZZEF1 ZDHHC6 FYB1 IVNS1ABP WASHC4 TRPM2 NIPA2 SEMA4A RASSF2 XYLT1 SAFB RASGRP4 STAB1 GRK6 LRRC28 CFAP36 AQP9 RAB32 RCSD1 ZNF296 MCTP2 TNFRSF10A GLRX ALPK1 WLS INO80C KHDC4 NFKBIA EXOC8 SNRK MED12 AP1B1 ARHGEF2 PUM1 ZNF20 PLBD1 SLC40A1 ZNF609 EGLN1 ATF6 SQOR TM7SF3 DOCK8 CRK IKBKG RAC1 NFIL3 HELQ MCC BTG2 PRDM10 ATRNL1 EIF4G2 ROPN1L SLC12A4 LMLN DYNC1LI2 MAP4K2 GDAP2 TLR1 TM6SF1 IFNAR1 WDTC1 ACIN1 RSRP1 BAZ1A SPRTN BDP1 IL13RA1 GATAD2B RGS18 ATG2A CD53 SHKBP1 ARPC2 HELB RNGTT ICAM2 FBXL20 CHD4 ROCK1 HMGCR ASAP1 RBCK1 DIAPH1 PRKACA TNKS KPNA1 ATXN1L PRTN3 TALDO1 CTNNB1 SLC9A7 POLD3 RTN3 ARFGEF1 DHRS7 BLTP1 DLEC1 NDEL1 IFITM10 ITPRID2 ZFYVE1 CCM2L MPP7 LPCAT2 XKR8 PROK2 DBNL DSTYK CLCN4 TRIM34 SETD1B STRADA PRKCB CDC40 MED14 KMT5C HIPK2 CAMSAP2 SH3BP5 PCF11 RAB3D DPP7 TMEM131L TMEM127 EYA3 ABHD16A DUSP11 GRN PILRA CD82 PRDM1 ZNF106 PHKG2 MXD1 TMIGD3 PHTF1 PPP1R12A NUDT5 DCTN4 BCORL1 MNDA SGMS1 LCAT NUMB MAPK3 WDFY4 RGS19 MED13 HIF1A B3GLCT S100A9 ZMYND8 PIM3 KDM3B OSM USP15 FTH1 TSPAN32 BTBD7 RILPL2 RNF24 FNIP1 FOXN3 CYBRD1 TBXAS1 ARID5B TRIM33 UBTD1 TMEM187 ATP7A SLK CACNG2 MID2 TCEAL9 DRAM2 ZNF347 STX12 ACAP2 MON2 TMEM91 CLIP1 MDM4 VSIR NPEPPS ERBIN SWT1 BPI ARRB2 DERL1 PJA2 CORO1C TICAM2 TMEM87A KIN SLC71A1 UBA1 BTBD3 TRPT1 TRAF6 EXTL3 MPZL2 SRGN UBE2B CDK19 CASS4 XTBD1 COX6B2 CAPZA1 ZNF350 DSTN NLRX1 IL17RA TBC1D1 UPF3B WIPI2 C5AR1 UBE2R2 UBAP1 FBXO11 RALBP1 TGOLN2 OGT RARA CYTH1 SARAF UBE2D3 MCU RNF185 STAT6 MYH11 MOK TRA2A ZNF101 KLF13 ARAP1 RAD54L ARCN1 CCNL1 TADA2B ARL11 NABP1 CYRIA IWS1 GSR VPS9D1 HK3 GPATCH2L QPCT ARHGAP27 KIAA0232 AP3S2 FBP2 PGBD1 PADI4 SLC2A3 AZIN1 RNF114 PXN STK10 UPF1 YY1AP1 CNPY3 TREM1 STRN4 DIRAS2 CHD8 TUT7 USP7 S100A12 STK17B RAD9B AKAP13 ARF5 BAZ2B JAML SLC7A11 DCP1A AOAH RNF175 GPBAR1 ST8SIA4 RANBP9 VAV1 ZNF853 ZNF432 COQ8A PLEKHO2 ZC3HAV1 DENND4A DNAJA2 PPP3R1 PTOV1 ZCCHC8 DELE1 ARHGAP25 NUMBL BIRC2 ATAD2B STAU1 ING3 GTF2B PIK3CD FGD2 CLEC4E PRR14L REEP5 LSM10 ACTR1A BRI3 MYH9 ATP2B1 COP1 PROCA1 MAP3K2 DNAJC14 S1PR4 SEMA7A OSGIN2 PDPK1 MORC3 SGK1 XRCC5 MTHFD2L ZFP36L2 FKBP1A PLEK PDZD8 PIK3CG GAB3 EPS15 SAMD8 PSEN1 PEX11G LRSAM1 BTG1 REST RIPOR2 CNOT1 PRR13 DOCK2 STX3 TRANK1 CPD SYS1 EYA4 ZC3H7A SRA1 MYADM TRAPPC8 BAIAP2L1 DCAF10 JDP2 RAB40C ZNF397 MYO9B SAT1 ARL8A LAT2 HCK TOP1 PHACTR4 UPP1 DNAH17 RNF34 HSPBAP1 CTSD AMD1 IRS2 NCOA1 SPTY2D1 AFF2 CNN2 RORC GPR141 PHF8 FAM91A1 PIAS1 MSN ZNF217 COPA CAMP CXCR2 MSL3 VPS36 MLKL NCF4 CDC42EP2 GSK3B ADGRE5 TUB CD300LD FKBP5 APAF1 FUCA1 BID VAMP7 ABHD2 HERC3 GNRH1 CHI3L1 MAML2 LRRC4 MAP3K15 ZC3H11A RC3H1 ACTR3 KCTD20 HADH CASC3 AP5S1 TIPE2 TNRC18 SYVN1 EIF2S3 CALM3 SLC35E3 SLC11A1 GPCPD1 FAM76B MED13L PELI1 TRIP12 VCPIP1 NF1 SPATA21 PCIF1 CKAP4 PCMTD2 PLA2G6 ZFP36 ZNF710 RAB11FIP1 SPAG1 CDKN1B OARD1 RB1CC1 ARHGEF5 TSC22D3 LUZP1 UBXN2B SAMTOR AQR MDM2 BIN2 SNAP23 PCYT1A CREBBP S100A11 ABCC5 EIF4E3 WFS1 A4GALT TBL1X TNFRSF14 PTPN12 TLR5 PIK3R5 HDAC5 PBX2 SRRM2 ZNF394 ARID3A RAB24 IP6K1 TNIP1 BTN3A1 FRY APOBEC2 KBTBD2 TXNDC17 CSRP1 BRWD3 C2CD2L CPNE5 MILR1 ANKS1A MGAM NBEAL2 ASXL2 TNKS2 KIF13A PACSIN2 ARHGAP29 IPO8 BTK GPAT3 DHRS9 LBR MMP25 ZNF687 FLI1 ADGRB3 TGFBR1 NCK2 KIAA0513 USP45 ZSCAN25 OSBPL9 NUAK2 SNX2 SDHA APOBR TACC3 CASP3 PLEKHJ1 HAS1 TULP4 USP19 ATP6AP1 CCDC93 RPS6KA2 GLT1D1 RYBP MBOAT7 AFF4 TTC13 WDR82 AKNAD1 MAP7D1 CTSS DGKD SLC31A2 ST3GAL5 FNDC3B RIC1 PPP1R21 NRF1 SLC26A4 GBE1 BLTP3B QTMAN MAN2B1 ARSG SERPINE2 CEP85L RTL6 CREB5 RBM33 B3GNT2 TREML4 CSGALNACT2 SPHK1 ARID3B IL1RAP RASSF3 FBRS AKTIP SORL1 TLN1 DUSP5 IL1R1 CD59 FPR2 SC5D MED20 SP1 MGME1 GAPVD1 BCL3 KCNAB2 PDCD6 TNS3 MYO15B MAGIX VCAN RGS2 PPP1R18 CCDC47 KCNRG ZBED4 PAQR5 AGTPBP1 STK24 CHPF2 MCL1 ZNF652 UIMC1 DENND1A GTPBP3 MYCT1 FAM219A ZNFX1 PLXNB2 TRIM67 RAB3GAP1 PTPRJ PTGS2 PYGL TEP1 PSRC1 MARK2 OCEL1 PTP4A1 WAS RAVER1 TPD52L2 PITPNA SIGLEC5 NCOA3 HMOX2 DNAJC5 SERPINB1 HJV ERO1A DEFA1B ATP8B4 BACH2 IKBIP PHF21A CPPED1 CWC25 SLMAP SERPINA1 FAM168B POLDIP3 TMEM81 PPM1D NECAP1 HELZ GRB2 ZBED6 MINDY2 PIM1 ACADM ATF6B RGS14 GK MBD1 CPEB4 UNC5D EHD1 GATAD2A TMEM185B NUP58 YWHAZ TRAPPC6B WDR44 LMO2 PPP1R2 YPEL3 NDE1 RAB7A ZNF317 CHKA ZSCAN2 SNX18 STK40 AP5B1 RXFP4 TADA3 SLC22A15 BMAL1 NMNAT3 TENT5B MTG2 USP33 RSBN1L SDCCAG8 PREX1 NFAT5 ARPC5 OXER1 ARHGAP18 NIPAL4 HNRNPH2 PNP SP3 CALCOCO2 SORT1 IGF2BP3 INHBB PLEKHM3 CFD BROX MAEA RAD51B TLK2 OPRL1 KCNE3 PTPRE YBX1 SPAST ZNF160 YIPF1 HBP1 ATG3 PARM1 INTS6 MMP1 GATA1 KDM2A NUP153 MVB12A THSD1 MEPCE PGAM1 LILRA5 GNA13 HTRA4 CHMP2A CNST CYTH4 ZSWIM4 UBE2W SYK CD300LB G0S2 CKLF TM9SF1 TOR1AIP2 UBE4A NOL6 WIPF2 SPATA2L PRAM1 RFX2 LITAF TRAFD1 SLC9A8 RAB11A TET3 PEAK3 BBC3 METTL9 BMPR2 ICAM3 PDIA5 LTB SEPTIN5 ANP32A SLC39A8 STX11 MYH10 CEACAM1 NEK6 KDELR3 PRRC2A KCNS1 SYNJ1 DGKG RC3H2 NOTCH4 TLR2 SLC25A29 TMEM39B UNC119B HNRNPD CD46 SOAT2 TCEANC2 EID3 CDK12 STAT3 GRIPAP1 STEAP4 GLIPR1 ITSN2 DMXL2 ANKRD44 G6PD RNF103 HERPUD1 ATG2B ERF LYST ACSL1 NPL NMRAL1 SH3BP2 MKNK1 RHOG RAD21 ATP6V0A1 DUSP2 MAPK13 UBE2Q1 TBL1XR1 MAP3K5 DUS2 ARG2 DHX38 NMT1 RTF2 LRCH4 MAML3 PRELID1 PTPRS MPO GLUL RFC2 L3MBTL1 SAFB2 CPNE2 LRP10 ZNF467 PLAUR PLD2 ADPRH ZDHHC13 PPFIA1 PLPPR2 CERT1 ADCY4 AMMECR1L PRKCD BRD10 AHCTF1 PGAP2 NLRP3 AIFM3 IGSF6 BRCA1 RSPH9 ARHGEF11 SLC25A27 GALNS IKZF5 MAML1 OSBPL11 ADPGK JAZF1 APC TMEM59 EHD2 CLINT1 SETX DENND11 DIPK2A PHF12 MYLIP MIDN WARS1 LASP1 AGK KDM5A CSNK1D PHF20L1 RALB TIGD7 ARID1A MKRN2 CMTM6 RERE MTMR10 TSLIG3C SMIM14 MEGF9 FAM53C ZBTB47 RAB21 MCTP1 DAZAP2 ATG7 RPS6KA1 ARHGAP26 ASF1B PKN2 TG VDR TICAM1 KDM6B TFE3 PXK ST6GALNAC2 TGFA ARHGAP4 C1GALT1C1 KDM5C CDS2 ARHGEF6 SNX20 MTM1 ARHGAP45 NFAM1 REC114 CSNK1A1 XRCC4 PIGB EVI5 HVCN1 EGFL7 SERINC1 SMIM29 USP8 SMG7 BRD2 BACH1 ZNF274 CHMP3 IPCEF1 GPAT4 TMEM71 RRAGD OGFRL1 MTMR14 PPP1R3D RAPGEF6 FGD3 YPEL2 CD48 CRAT JMJD1C MARF1 NCOA2 RAB15 ABTB1 PCDH12 GRK4 FCGR2A SLC25A40 SUSD6 FOS TMC4 PYGM RPH3AL LMTK1 MEGF11 BASP1 LST1 WBP1L ZBTB34 HTRA2 ZMIZ1 SQSTM1 CLTCL1 HYCC2 PLN NCSTN ABCA2 OSER1 CLMP CCND3 APH1B MAP3K3 NFE2 OSBPL2 ITPRIP CEP135 ADAM9 PPP4C APBB3 BRD4 COL15A1 TYK2 PSME3IP1 STAC3 TMEM41A RIPOR1 MIER2 KLHL42 RGL2 BCKDHA HK2 NIN GABARAP PTPN6 PAPOLG CHD1 CDC123 IPMK FRAT1 CELF6 ZNF572 MTPN DIP2A MYO1F PDCD7 CBL F11R CERK HSD17B4 KMT2C SIGLEC10 NFYA SRSF11 IRAK1 SIGLEC14 MPZL3 TUFT1 CRISPLD2 GCNT1 NT5C2 CLK4 STXBP3 GPR65 SHOC2 H6PD INO80D GNAI3 PTAFR IGF1R RCOR1 PCNX4 GNAQ DAW1 SPG11 VCPKMT APLP2 RUBCNL ZSWIM8 TNFRSF1A TMEM154 WASF2 UBL7 BABAM2 VSIG4 AMN1 BCL2A1 SOD2 POLR2A USP48 ARF1 PSMD13 USP9X HHEX NOTCH2 CHST15 RP2 ITIH4 ARHGAP30 CDKN2D TBX18 MACROH2A1 NOXRED1 SLC26A8 C9orf72 MAP3K11 OTUD5 PLP2 GALNT7 PAFAH1B2 PGS1 KMT2D PELI2 ABTB2 TMEM121B TIRAP ATXN2 N4BP1 HOMER3 TPK1 FHL3 TET2 RNF149 TTC22 CTBS FBXO38 ARPC1B RNF169 TNFAIP6 AP1G1 CDC42SE1 EP300 NEK7 LRRFIP2 APPBP2 ACTB KLF5 CLK1 ITGA5 CEP63 AP3D1 PBXIP1 FMNL1 KAT6A GMFG ANO10 NCKAP1L TRIM24 GAB1 LCN2 SASH3 KLHL2 TSPAN33 DAPK1 HIVEP1 PAK2 PIK3CB PLEKHM2 KHNYN BMP6 HP1BP3 PHF1 ARRDC2 BANP CUTC HECW2 MMADHC PTPA ETV6 USP28 LETM2 P4HA1 PLEKHM1 HGS RNASEH1 MYBPC3 PSD4 ACSL4 ANKRD13A NLRP12 LRIF1 ELL KCTD12 NRM SLC29A3 KBTBD7 HAVCR2 WTAP SMAP2 MID1IP1 SOWAHD IER5L SERINC3 CAPN10 KCNC3 NBR1 CREB1 SRP54 SLC25A37 CBX7 FBP1 SELPLG GPSM3 CUL3 GMIP SCYL3 DYM ADGRE3 CXCL8 ZFYVE16 ADPRS DDX3X PLEKHO1 TXNRD1 RSPH3 DNM2 TUBA8 FAM20A RNF7 SLC66A2 KCNK7 GNB1 RRP12 ZNF615 SLA CNOT8 GNG2 PTPRC BNIP2 CORO1A BRAF MLX ACADVL RPRD1A FOXK2 FAM13B FBXW7 SMU1 ANKRD13D ANXA11 USP32 CENPE ITM2B IQGAP1 YIPF4 ZNF638 DLG1 STAM TNFSF4 FAM8A1 CEBPA CSF3R CAP1 NSD3 SNX24 NRDC TMBIM6 CLEC4A DRAM1 ZFAND6 CAMTA2 DEDD MEIS1 TP53INP1 DYSF CEP170 ZNF292 PKM IL16 MBD2 GPR107 SERTAD1 UBN1 TMEM43 GALNT3 LMBRD1 FBXL5 LILRA3 RAB31 FGL2 CFAP119 TAP1 SMPD2 ORM1 PDLIM7 CHFR SRPK2 PLEKHB2 MSL1 TOR1AIP1 NCR3 GADD45B SLC19A1 RUNX1 UNKL PDLIM5 WNK1 RELT ERO1B NT5C3A OGA CDV3 LIMD2 IRAK3 ZNF236 KIF1B FAM217B LYN DOK3 CRNKL1 MSRB1 PICALM RTN4 SIRT7 NHSL2 GCNT3 HOXB4 GALNT11 CCNJL CITED4 MBP LAMP2 DCP2 PPP3CA CHIC2 DNAJB6
